Source: Rummagene, which extracts columns of genes from supplementary tables. Genes are given as human symbols even where the study used another organism, and not in the table's order.

Genes (311): CDC42EP1, CD274, CXCL12, KLF5, TUBA4A, NKG7, MNDA, HOXD8, PDGFRB, SOX17, CCL5, GATA3, MYBPC1, WARS1, FOXC2, TRAF4, KLRC1, SDC4, TCF7, DST, HAVCR2, GLIPR1, CLEC14A, AQP1, KARS1, S100A8, SH3YL1, KDR, CYTIP, GPR183, DAPK3, RAMP2, MYO5B, MPO, IL2RA, TPD52, SELL, KIT, ANKRD30A, HDC, CD93, HOOK2, TFAP2A, CXCL16, LIF, S100A14, LY86, AVPR1A, MLPH, DSC2, COXFA4L3, GZMK, ELF3, CD3G, CENPF, CCR7, FGL2, TUBB2B, FCGR3A, GZMB, LUM, CYP1A1, FSTL3, EDN1, USP53, CTTN, SCGB2A1, DUSP2, CD19, KRT8, SFRP4, CLIC6, TPSAB1, BTNL9, NPM3, TAC1, ERBB2, MMP2, TYROBP, CD8B, ACTA2, SQLE, APOBEC3B, TIGIT, SLC5A6, CD79A, CCPG1, OPRPN, MAP3K8, CYRIA, SEC24A, BACE2, GZMA, PELI1, LYPD3, ADGRE5, APOC1, VWF, IL3RA, TNFRSF17, CLDN5, PPARG, TOP2A, LILRA4, LAG3, CD247, SPIB, OCIAD2, PCOLCE, ELF5, CEACAM6, C1QC, TACSTD2, ACTG2, CLDN4, ADAM9, DPT, LRRC15, APOBEC3A, TCIM, CRHBP, MMRN2, KRT14, TRIB1, ANGPT2, AR, CRISPLD2, TIMP4, PRDM1, HMGA1, CD27, PTRHD1, CEACAM8, TOMM7, C1QA, BANK1, PCLAF, C6orf132, MRC1, KLRD1, CD8A, ZEB2, AKR1C1, SERHL2, BASP1, PTPRC, FOXA1, PTN, CX3CR1, KLRF1, LPXN, HOXD9, CD4, GJB2, MYH11, MKI67, PGR, ITGAM, DSP, CLEC9A, KRT15, MDM2, CD163, ITM2C, ALDH1A3, CTSG, PDE4A, COXFA4L2, TCL1A, MYLK, ZNF562, KRT7, CLCA2, DNTTIP1, ZEB1, ESR1, CD14, CTLA4, IGF1, MS4A1, STC1, MZB1, KRT16, CCND1, NOSTRIN, CXCR4, CCDC80, KLRB1, RORC, REXO4, ADH1B, SSTR2, EDNRB, DERL3, OXTR, TIFA, KRT23, LTB, CCL20, AIF1, ESM1, AGR3, NCOR2, EGFR, CDH1, SERPINA3, KRT6B, SOX18, C5orf46, DNAAF1, RAPGEF3, PDK4, SCD, IGSF6, ADIPOQ, CD80, C2orf42, FBLIM1, TCF4, MEDAG, SEC11C, CCDC6, RTKN2, CCL8, GNLY, AKR1C3, PRF1, PDCD1, CTH, KRT5, ABCC11, S100A4, FCER1G, DUSP5, FOXP3, SERPINB9, TCEAL7, SLAMF1, LPL, LARS1, CAVIN2, CD3E, PECAM1, PDGFRA, ITGAX, SFRP1, NCAM1, UCP1, AHSP, EIF4EBP1, LYZ, ANKRD28, FLNB, FBLN1, IL2RG, LDHB, SNAI1, CD86, PDCD1LG2, CD79B, EPCAM, TMEM147, ENAH, RAB30, RUNX1, IL7R, FASN, THAP2, TRAPPC3, CD83, SMAP2, CD9, TCF15, MMP1, POSTN, SLC4A1, CSF3, PIM1, SLAMF7, FCER1A, PLD4, ERN1, SVIL, SMS, TENT5C, CD3D, CD68, HPX, EGFL7, MMP12, AQP3, PTGDS, LGALSL, ANKRD29, CXCL5, MUC6, CD69, CPA3, VOPP1, PIGR, RHOH, NARS1, FAM107B, POLR2J3, CD1C, SRPK1, LEP, JUP, DMKN, SLC25A37, CAV1
Column: 41467_2023_43458_MOESM4_ESM.xlsx-Fig_3k_Heatmap-Genes; 41467_2023_43458_MOESM4_ESM.xlsx-Sup_Fig_1_Panel_Heatmap-Gene; 41467_2023_43458_MOESM4_ESM.xlsx-Sup_Fig_5_Scatter-Gene
Caption: Source Data

Genes (35): KRT7, CD9, SLC25A37, KRT14, DSP, KRT8, KRT5, TACSTD2, SCD, FLNB, GATA3, CDH1, ACTA2, DST, TPD52, ESR1, MDM2, PGR, FOXA1, KIT, ABCC11, ANKRD30A, DSC2, SERHL2, OPRPN, MLPH, PIGR, MYLK, ERBB2, TOP2A, SERPINA3, MYH11, EPCAM, SFRP1, PTN
Column: 41467_2023_43458_MOESM4_ESM.xlsx-Fig_6e_Heatmap-gene
Caption: Source Data

Genes (312): PDE4A, LYPD3, LILRA4, CPA3, CD86, DSP, SPIB, CD69, TAC1, KRT15, CCL5, ACTG2, TYROBP, HMGA1, TUBA4A, HOXD9, TIGIT, GZMA, MZB1, LPL, IL3RA, ANKRD29, RHOH, EGFL7, CXCR4, ESR1, LARS1, LDHB, CD3D, TRAF4, MLPH, FOXA1, USP53, CD27, AVPR1A, GLIPR1, IL7R, FCER1A, RUNX1, KRT5, CRHBP, HAVCR2, RAPGEF3, PRF1, SH3YL1, SERHL2, SNAI1, ITGAM, LAG3, TOMM7, GZMK, PIM1, UCP1, GATA3, PECAM1, WARS1, STC1, DUSP2, TENT5C, CCDC6, CD3G, LEP, CXCL12, MMP1, ANKRD28, RORC, NOSTRIN, TCF7, NARS1, KLF5, C6orf132, HDC, DERL3, TPD52, FSTL3, CD3E, SLAMF1, TOP2A, TPSAB1, SLC5A6, SRPK1, AIF1, KRT16, SLC25A37, CD93, MRC1, LGALSL, TCEAL7, OPRPN, SOX17, AQP3, ANGPT2, TRAPPC3, MNDA, FLNB, CAV1, ZEB2, FGL2, CEACAM6, SVIL, CD80, CXCL5, CYRIA, SCGB2A1, OCIAD2, PDGFRA, CXCL16, CLCA2, MDM2, LPXN, CYP1A1, DST, CX3CR1, GZMB, BANK1, ADGRE5, LUM, COXFA4L3, QARS1, CD4, MMP12, SMAP2, CCL20, TIMP4, CCND1, C1QA, CDC42EP1, CD163, CSF3, KRT14, LY86, DNTTIP1, CD1C, KLRF1, OXTR, SQLE, POSTN, SEC24A, CTH, ADH1B, SOX18, PTPRC, TNFRSF17, MYH11, KLRB1, PDGFRB, ERN1, KRT6B, TACSTD2, GPR183, ZEB1, MS4A1, CD19, CENPF, SLC4A1, ADIPOQ, TCL1A, ESM1, LTB, FOXC2, EDN1, ALDH1A3, TCF15, HOXD8, AGR3, FBLN1, ADAM9, POLR2J3, RAB30, EIF4EBP1, MYLK, ZNF562, CD79A, ELF5, S100A14, KARS1, MAP3K8, CLEC9A, PTRHD1, APOBEC3B, SMS, ABCC11, PIGR, KLRC1, ITM2C, IGF1, CLDN5, NKG7, SEC11C, CLIC6, MUC6, NCOR2, SDC4, HPX, PELI1, NPM3, GNLY, NCAM1, CCDC80, EPCAM, C5orf46, SELL, PTN, KRT8, TIFA, S100A8, TFAP2A, FASN, CEACAM8, APOBEC3A, PDCD1LG2, TUBB2B, LIF, CD68, CLDN4, BASP1, CCR7, MPO, CYTIP, MMRN2, ENAH, SFRP1, S100A4, AKR1C1, REXO4, MYBPC1, SCD, CCL8, MYO5B, GJB2, FAM107B, PCOLCE, CTSG, KLRD1, DSC2, CD247, IL2RA, KIT, VWF, TMEM147, CLEC14A, PRDM1, LRRC15, SERPINB9, CD8A, LYZ, PDK4, FCER1G, SLAMF7, KDR, TCIM, SFRP4, C1QC, FOXP3, CCPG1, ERBB2, PCLAF, KRT7, CRISPLD2, DMKN, PLD4, TRIB1, BACE2, CD14, BTNL9, PGR, C2orf42, RAMP2, MKI67, CD8B, TCF4, FCGR3A, ANKRD30A, CTTN, JUP, APOC1, CAVIN2, DPT, HOOK2, CD274, ACTA2, AKR1C3, ELF3, IL2RG, AQP1, FBLIM1, ITGAX, AR, CD83, SSTR2, RTKN2, PPARG, KRT23, EGFR, CD79B, CD9, DUSP5, SERPINA3, EDNRB, THAP2, CDH1, PTGDS, MMP2, AHSP, IGSF6, DNAAF1, DAPK3, CTLA4, PDCD1, MEDAG, COXFA4L2, VOPP1
Column: 41467_2023_43458_MOESM4_ESM.xlsx-Sup_Fig_2-Feature_Name
Caption: Source Data

Genes (304): VWF, C6orf132, TIMP4, LUM, CAV1, MNDA, CRISPLD2, SPIB, CD274, KRT15, NCOR2, COXFA4L2, LYPD3, CD3E, BACE2, KRT16, PECAM1, KRT6B, TCL1A, FOXC2, AQP1, PTN, DERL3, APOBEC3A, TAC1, BASP1, CCL20, APOC1, DSC2, TNFRSF17, HPX, PCLAF, PDGFRA, MPO, GJB2, C5orf46, KRT23, CXCL5, VOPP1, CD69, AR, RUNX1, C1QA, KRT14, SCGB2A1, SVIL, PDK4, MYH11, CD19, DPT, DNAAF1, TIFA, CLDN5, CLEC9A, SNAI1, SLAMF1, IGF1, LDHB, RORC, HOXD8, HAVCR2, KRT8, LRRC15, IL2RA, GPR183, CCL5, ENAH, FBLIM1, TRAF4, SDC4, LY86, SEC24A, HOXD9, FCGR3A, KLF5, SQLE, MMP2, HDC, LTB, FLNB, CENPF, ANKRD29, IL7R, CD80, REXO4, CDC42EP1, CLIC6, MKI67, SLC4A1, SERPINB9, TYROBP, RAPGEF3, ITM2C, SELL, ADAM9, DNTTIP1, EDN1, CCL8, CLEC14A, CD93, PDGFRB, PPARG, PIGR, PDCD1LG2, DUSP5, CCDC6, CSF3, CTSG, ADIPOQ, RAB30, NARS1, CXCL16, ZEB1, MAP3K8, CYTIP, ACTA2, PLD4, UCP1, CCR7, LGALSL, AGR3, TCF15, MLPH, STC1, SOX18, PCOLCE, KLRD1, HMGA1, S100A4, SSTR2, NPM3, USP53, SH3YL1, ERBB2, NOSTRIN, AKR1C3, S100A14, POSTN, TCEAL7, ESM1, KLRC1, CD163, EPCAM, SFRP4, C2orf42, IL3RA, PELI1, COXFA4L3, DUSP2, CXCR4, DAPK3, TOMM7, GNLY, GATA3, CD1C, OXTR, AVPR1A, MEDAG, MMRN2, WARS1, TMEM147, CLDN4, LEP, PDCD1, ALDH1A3, LPL, CD79B, FAM107B, IGSF6, CYRIA, TACSTD2, MDM2, GZMK, TENT5C, NKG7, RHOH, PTGDS, LIF, SCD, AHSP, CD68, CTTN, AQP3, SFRP1, KRT7, ERN1, KRT5, TOP2A, FCER1A, CD9, KARS1, THAP2, ITGAX, CD86, CCND1, PTPRC, ACTG2, PTRHD1, EGFR, FOXP3, LARS1, CD4, FSTL3, ABCC11, ITGAM, DSP, SMS, MZB1, CD27, CD83, LYZ, MMP12, MYBPC1, PGR, SEC11C, BANK1, IL2RG, MS4A1, CYP1A1, NCAM1, CTH, S100A8, CD14, ADGRE5, CEACAM6, FOXA1, SRPK1, CTLA4, KLRF1, EDNRB, OPRPN, FASN, SERPINA3, HOOK2, LPXN, CLCA2, ZNF562, KLRB1, CD3G, PIM1, GZMA, CRHBP, FBLN1, KIT, CCDC80, MMP1, ESR1, PRDM1, MUC6, TRIB1, C1QC, AIF1, ELF5, OCIAD2, EIF4EBP1, GLIPR1, SERHL2, TRAPPC3, CX3CR1, CPA3, EGFL7, ANKRD30A, SMAP2, CXCL12, LAG3, DST, SLC25A37, ZEB2, TUBB2B, CD3D, TCIM, SOX17, PDE4A, CEACAM8, CD247, TCF4, TIGIT, FCER1G, FGL2, CDH1, ADH1B, CD79A, JUP, LILRA4, RTKN2, CCPG1, PRF1, DMKN, MYO5B, KDR, TFAP2A, SLC5A6, MYLK, ELF3, CD8A, GZMB, TPD52, MRC1, RAMP2, CAVIN2, SLAMF7, ANKRD28, TUBA4A, TCF7
Column: 41467_2023_43458_MOESM4_ESM.xlsx-Sup_Fig_3_Flex_Heatmap-Gene
Caption: Source Data

Paper: PMC10730913
